Paper: PMC9822106 (part 103 of 178)
Source: Rummagene, which extracts columns of genes from supplementary tables. Genes are given as human symbols even where the study used another organism, and not in the table's order.

Column: pcbi.1010761.s009.xlsx-Epi_GEMs-V3538
Genes (47): TRIM8, APLN, ZNF862, PRR14L, OSBPL10, CEACAM4, SLC25A35, C6orf136, ATF7IP, CBR4, LRRC37B, RCAN1, FBXO28, LRIG1, RMDN2, APOBEC3G, ARHGAP12, DNAJC10, ENTPD4, OVOL1, KLK6, TSLIG3B, ZC3H10, TCP11L2, LIMD1, ECE1, RAP1GDS1, MLKL, THBS2, FAM43A, L1TD1, MFSD11, MTHFSD, IRF2BPL, ARSG, UVSSA, CEP126, IKBKE, MAN2B2, NCOA1, LGMN, TASOR, NFX1, ACP5, MAN2B1, PWWP2A, GRAMD4

Column: pcbi.1010761.s009.xlsx-Epi_GEMs-V3539
Genes (45): MRPS31, USP9Y, TIA1, UNKL, DPYD, ITGA4, VEGFA, GOLGA8B, GZF1, ACCS, SLC16A13, RCBTB1, LGALS3BP, ATP1B1, ZNF641, SMARCC2, PDGFB, NCCRP1, NOL12, CCDC18, ZBTB2, FGL2, CTTN, CST6, SRRT, KCNN4, ZNF549, SAA1, FOXO4, CD69, SLC60A2, BBS2, VRK3, ENDOV, ATP1B3, PHKG2, RHOBTB3, RALGPS2, TAOK1, ABHD14A, PTPRN2, CEP295, ST3GAL2, TNFSF13B, NDRG1

Column: pcbi.1010761.s009.xlsx-Epi_GEMs-V3540
Genes (46): NPRL2, TBC1D10B, ICOSLG, NPRL3, CAPN7, TMTC1, SWT1, CPVL, S100A14, NKRF, THSD1, RAB33B, GPR155, SLC23A2, TAS2R14, MUC16, RP2, SEC24C, DGKE, CAV2, ATG13, EIF2AK3, PTGES, SCAPER, SULT1A3, HSPH1, MSL1, ZFP62, CMTM8, EEIG1, S100PBP, CENPW, ZNF362, LCAT, S100A9, SORL1, C2orf76, ZNF552, FMR1, TRIM5, IQSEC1, POM121C, SYNJ1, PARD6A, UPK1B, RPRD2

Column: pcbi.1010761.s009.xlsx-Epi_GEMs-V3541
Genes (43): WIPF2, POLH, U2AF1L4, PDLIM3, KRT19, ERO1A, ATXN7L1, TRUB1, FEM1B, ZNF821, MIA3, AFF1, CEPT1, TNPO3, SPHK2, SLC23A2, GJA1, PDE6B, PDS5A, NPRL3, GAPVD1, CTSK, PARP4, ZNF431, PDIK1L, TOP2B, EPHA4, SLC38A7, KIFC2, SEC24B, NINL, PEX26, CTC1, ITPKB, UACA, RAB5B, TYW1B, RAB20, ZNF785, PANK3, STAG3, ZNF646, PLXNB2

Column: pcbi.1010761.s009.xlsx-Epi_GEMs-V3542
Genes (42): LYPLAL1, ZNF277, USP7, PARD6B, MBD3, BTN2A1, HSF4, THAP5, SYNE1, BICDL1, ZNF8, AP5Z1, CDAN1, TRIM66, NCCRP1, MPPE1, SLC39A9, BRD10, PARP6, PANK4, PTAFR, LEF1, PHACTR4, ABHD17A, ECD, SLC51A, SH3BP2, RNF113A, SGSH, AP3M1, BBS2, BAG5, BRICD5, USP38, PDGFRA, ADAMTS1, SPIN2B, ELL, GABPB2, UIMC1, PTBP2, ASGR1

Column: pcbi.1010761.s009.xlsx-Epi_GEMs-V3543
Genes (43): WDR27, SNAP47, CUL4B, NEMP2, AQP1, MKNK1, PPWD1, ZNF557, ACP5, SLC49A3, MAPK14, HINFP, FBLN5, LRRC37A2, CLN8, IKZF5, CXCL3, NRIP1, C12orf60, GPATCH2L, SETD2, EDEM3, PLEKHH2, ITPRID2, ZNF264, PTGS1, MSLN, OLFML2A, ZNF224, FBP1, NIPAL3, SESN3, BLTP1, METTL8, GTF2H2, GATAD2A, CFB, NAB1, EHMT2, TMEM88, LRRC8B, ZNF526, CCNT1

Column: pcbi.1010761.s009.xlsx-Epi_GEMs-V3544
Genes (44): EXOC2, UNK, UBE2W, ARIH2, KLHL20, TBC1D5, ARMCX5, CD8B, RBM47, NOTCH3, ADAMTS10, APOBEC3D, ATOSA, DUSP23, MMGT1, ABCC10, FRYL, SULT1A3, CUX1, FOSB, BNIP3L, BRAF, NPIPB5, RDH10, REL, SLC18B1, ZNF16, RBM26, NUAK1, RIC1, PHLPP2, RFFL, NBPF11, DMXL2, ADIRF, GEMIN7, KLF4, CABP4, ENO2, SH2B2, FZD3, COL11A1, N4BP3, DCUN1D1

Column: pcbi.1010761.s009.xlsx-Epi_GEMs-V3545
Genes (41): MBOAT7, CEBPB, UBN2, PHC1, BEX3, MSL1, RAD17, SERPINB2, FOXO4, FGD2, RIPK3, EPHA4, COL5A1, ALDH1A1, EGFL6, SHLD2, NAA25, JAG1, EAF2, FHIP1B, ZNF354B, PLAGL1, DIP2A, ANGPT2, SERPINF1, VSIG1, SWT1, CCND2, MTA2, DDIT3, SLC7A5, CLDN7, ZGLP1, ZFAND4, MCM5, CLOCK, IKBKE, FHIP2B, ZNF467, SULT1A1, SENP3

Column: pcbi.1010761.s009.xlsx-Epi_GEMs-V3546
Genes (44): SORBS2, CLDN5, ZNF721, UNC13D, SPOPL, COL5A3, CCDC7, EMCN, SPIN4, ERN1, BCL3, GAS7, ORMDL3, LFNG, OTUD1, TMEM63A, ZMYM5, CDKN1A, TRPM7, HARBI1, KANSL1, P2RX7, AREL1, EXOC4, CXXC1, DIPK2A, TULP4, LEPR, CES2, CUL4B, IGFLR1, ARHGAP19, PELI1, CCNYL1, UBR2, ERP27, ZNF780A, SPI1, RGS1, FBXO32, CKM, TRAFD1, RPS6KB1, RABGEF1

Column: pcbi.1010761.s009.xlsx-Epi_GEMs-V3547
Genes (40): BRPF3, SYT11, ARHGEF6, SAMD1, MKNK2, ANKRD42, FNDC3A, TMF1, VAV3, FOSB, STAT2, TEPSIN, ZNF703, RHOT1, DHX34, ANKH, SLMAP, SUSD1, IRAG2, NPIPB15, FAM193B, ZFP91, MAP3K5, H2AC25, KCNE4, JAG1, ZDHHC21, KLHL12, URI1, PIBF1, COXFA4L2, ZBTB4, GSAP, SPATA6, MTG1, GAB1, PYROXD2, RPS6KC1, RDH5, AMT

Column: pcbi.1010761.s009.xlsx-Epi_GEMs-V3548
Genes (45): SLC43A2, LETMD1, FRS3, PABIR3, DIDO1, MMP1, ZDHHC6, CDK10, MKNK1, SMAD7, UFL1, RP9, SPRR3, KIAA2013, RPAP1, ZBTB20, KDM5D, ZSWIM6, CORO7, OSBPL11, NOTCH4, EMILIN1, NSG1, CPEB4, ATF7IP2, AP3M1, KBTBD3, SYNE3, SLC23A2, CGAS, NPIPB15, CXCL3, SYNGAP1, MAP3K7CL, PARP15, PPP1R3B, CSKMT, MAN2B2, TFF3, PCID2, CAPN15, SOS2, RHBDF2, TNNI2, GLYR1

Column: pcbi.1010761.s009.xlsx-Epi_GEMs-V3549
Genes (41): TUBB4B, CHRNB1, TRIP12, ZNF101, CTCF, SMG7, TSC2, TEP1, PBX2, CNOT9, MYO7A, WDR76, CTSV, ASAP1, SMOC2, SBF2, TCEANC2, RFX7, PARP15, ZNF431, ZNF836, SNTB2, BGN, GREM1, KIR2DL1, HSP90AA1, CD96, ZNF839, EREG, CRYAB, APOLD1, TTC16, NDE1, TNFSF10, ITGAE, KCTD2, PPOX, TRERF1, ASB7, DUOX2, FUT4

Column: pcbi.1010761.s009.xlsx-Epi_GEMs-V3550
Genes (43): NUDT7, TBC1D25, ASPN, ZNF529, ORC4, BICD1, PDE7A, IL6ST, XIAP, ATP1B3, SETD7, AKT2, SLC38A10, VIPR1, ZBTB20, BCAS4, PPP2R2B, IL4R, SZT2, ZNF776, SHROOM4, UNC119, SLC38A12, NICN1, KIAA0513, AQP1, ZNF502, CLDN14, SESN3, PLAT, DEPP1, PCNX2, IL7R, PHF7, GSDMB, HEMK1, PPP1R9B, ARAP3, PARP16, ASCL2, RELL2, SMARCD3, ZBED4

Column: pcbi.1010761.s009.xlsx-Epi_GEMs-V3551
Genes (47): ADAM15, CACNB1, RPS29, ZNF793, KAT6B, ANGEL2, ZMAT1, RYBP, TASOR2, RAD51D, PAXBP1, SPATA13, ZNF821, DYNLL2, ZNF865, PLIN2, APOL1, XPNPEP3, NAA40, RELN, RIC8B, HSF4, SOCS1, PYGL, SDS, ZNF426, ITGB4, TLE1, HDDC3, AP4B1, CPEB3, INAFM1, ZNF816, STX11, PUS10, UPF3B, THUMPD1, HOXD9, CHFR, BMI1, WIPF3, ITPRIP, GRAMD4, CDH23, AJM1, INTS1, EML3

Column: pcbi.1010761.s009.xlsx-Epi_GEMs-V3552
Genes (42): EIF5A2, CLN3, ZNF487, TMEM41B, IFITM1, ZNF141, TPM1, PDE4D, SEMA4F, KIN, IQCN, GPR146, SMYD4, TSC22D2, GPR68, CNOT4, KIF20B, MLKL, METTL4, H4C8, SGMS2, PARP12, CCDC32, ADRB2, CHST15, ZNF350, ZFP91, BRCC3, SULF1, ARHGEF40, NPIPB5, P4HA2, TNFSF4, UBA7, FAM76B, TTC39B, VMAC, STAT5B, STARD9, TMEM192, PARP4, CSTA

Column: pcbi.1010761.s009.xlsx-Epi_GEMs-V3553
Genes (41): ZNF26, PMAIP1, PXN, TMEM91, RANBP10, ANKAR, CIART, GPRASP1, DDX51, CTCF, ZNF554, SEC16A, MAN2A1, MAP3K7CL, ZSWIM4, IVL, CHIT1, PRR14, CDC42EP3, CHFR, SCYL3, TCFL5, KRT86, SYNGAP1, ARMCX4, ZNF561, MLXIP, TFRC, MAP3K10, RARRES2, ATG2B, GZMA, PIGN, CDKN2C, SYTL3, CMC1, CUL2, CFB, MORC3, MTMR1, MAFK

Column: pcbi.1010761.s009.xlsx-Epi_GEMs-V3554
Genes (44): AGFG1, F8A1, NRP2, NR2C1, TAF3, UBR5, CCN1, RNF168, COLEC12, EED, EML2, XRRA1, CCN2, FTH1, PF4, PDIK1L, WIPF2, NAB1, NRDE2, CMTM4, FCRLB, PRSS27, NOD2, MAP4K2, IL13RA1, THAP7, CSTF2T, TMEM40, ISG15, SGSM1, NIPAL3, SF3A1, PIK3R3, ZNF80, GPR15LG, PGD, ANKRD13A, EAF1, F8, HERC5, HSPA1L, ZNF761, TOX2, KIF22

Column: pcbi.1010761.s009.xlsx-Epi_GEMs-V3555
Genes (42): PLEKHA1, PLPP1, MSRB1, ZNF529, BCO2, SIMC1, FSCN1, ITFG1, SCPEP1, PPTC7, ARL8B, RCOR1, UBE2G2, DPYD, URGCP, EME2, SAA1, SKIC2, LPAR6, PROB1, ZNF597, SLC7A11, NBN, GALT, CEMIP, TGM1, EPC2, VPS54, NBPF11, S100A11, ASB7, RNF39, TGFB3, TRUB1, ATF1, KDM7A, TLE1, B4GALT5, DCP2, ZNF699, RBM43, CCDC3

Column: pcbi.1010761.s009.xlsx-Epi_GEMs-V3556
Genes (45): FOXO1, PAPPA, C9orf72, CXXC5, GIMAP7, VPS50, PPP6R1, LGALS9B, PIK3CA, BRAF, STIM1, BCOR, RABEP2, LAMP3, DENND2D, MEGF9, ZNF678, TM4SF1, KCTD7, GCC1, ASF1A, C2CD5, ATAD2, CCNK, RCAN1, ZNF10, LTN1, ZNF606, HIPK2, ERO1B, SH2B2, ALOX5, HARBI1, SLC25A26, STK32C, USE1, TRPS1, MAPDA, TRIM21, NEU1, TPK1, CHI3L2, ERMP1, LYRM9, IRF5

Column: pcbi.1010761.s009.xlsx-Epi_GEMs-V3557
Genes (41): CACNA1A, ANKS3, CSNK2A2, RAD9A, TRIB2, GREM1, KCTD7, SLC25A38, PRRX1, ABRAXAS1, ZNF430, CTSD, FCGR3A, STRBP, OCLN, ZNG1B, KRT6C, LY6D, SLC25A26, LYRM9, METTL16, GMFB, NADK, CUL4A, IGFBP5, SPHK2, EMSY, SIRAL2, SYNJ2BP, ZNF821, SLC30A1, VEZF1, TMEM71, FAM13C, ZFHX3, SPRR2B, EFNA5, ANKRD44, JUNB, ATP6V0A2, RIF1

Column: pcbi.1010761.s009.xlsx-Epi_GEMs-V3558
Genes (47): MKLN1, ZNF775, SFRP2, FABP5, MFGE8, PLPP3, DIS3, TUBGCP2, ATP6V1B2, DCAF5, PDP1, ZNG1B, KIF1B, AKAP11, DHX57, DMTF1, ZBTB34, HECA, GSTM3, SWAP70, ZNF384, KRTDAP, SYT15, GATAD2B, IRS2, MSRB1, TBX21, RYBP, INAFM2, SH2B2, MYCL, SLC35E1, AP3M1, FTH1, SH3BP2, LUM, CTSL, FGD4, ACVRL1, IL36RN, PNPLA8, MMP17, MED17, ZNF296, SPINK5, GPR146, SNTB2

Column: pcbi.1010761.s009.xlsx-Epi_GEMs-V3559
Genes (46): NSUN5, GOLGA8B, IRS2, MYL2, SYNE3, ATXN7, ADNP, PIGR, CD302, USE1, TCEANC, DGKE, WASHC4, NT5C2, HIVEP2, DAGLB, RASGRP1, KLK1, CLDN10, RNPC3, TSPAN7, NUP153, CD163, EPM2AIP1, TVP23C, MT1G, ITFG1, GJB2, SPN, IL1R2, KLHL27, CSTF2T, ZNRF1, RRM2, FBXO44, SPRR3, CST6, SLCO2B1, SIMC1, MILR1, HVCN1, BRCC3, MIGA2, PHC3, PHF21A, IGSF6

Column: pcbi.1010761.s009.xlsx-Epi_GEMs-V3560
Genes (43): CYBRD1, GNG2, KLHL24, FBXO38, AJM1, CCP110, BNIP3, FSAF1, ALG13, TMEM91, COXFA4L3, MLXIP, GABPA, FRS3, OTUD5, XBP1, ZBTB11, SLC6A14, DAPL1, ARK2C, ULK2, ZBTB43, C20orf204, DGKD, KRABD5, ZNF559, DCLRE1C, PDK3, UFL1, CALCRL, STX12, RMDN2, DPP8, CREM, ST3GAL6, SNRNP48, ZXDA, PGAP3, CWF19L1, MGST2, P4HA1, SYK, RAD9A

Column: pcbi.1010761.s009.xlsx-Epi_GEMs-V3561
Genes (46): UACA, LAMA4, SNX27, STRADB, SLC43A1, YOD1, MXD1, KCTD18, TPK1, COQ7, SEC24B, ZNF836, ATAD2B, RNF216, CLDN15, CEPT1, MCM9, TPRN, GPNMB, PTER, NUP43, METTL4, RHCG, SLC51A, AGO3, KLF9, GARIN2, SSBP3, FBRS, AKAP8, PCNX1, PIGA, TSLIG3B, DGKE, SLC16A3, KRT80, ULK2, ZNF586, PNPLA2, BNIP3, PRKAR2B, PI4KB, BAG3, ZNF512, KIFC2, NPRL3

Column: pcbi.1010761.s009.xlsx-Epi_GEMs-V3562
Genes (45): STMN1, PHLPP2, EPHX2, ARIH1, PRKD3, ASPM, TMEM135, DAB2, IL6R, GABPB2, LZTR1, PHC1, SYNM, SDR39U1, CLK4, VPS8, USF3, KDM1B, KLHL12, NAPEPLD, TSPAN13, G0S2, TSLIG3C, NDST2, SMCO4, CHIC1, TULP4, SACM1L, ATXN7L2, ZNF880, PHLDA1, CIC, ICA1L, NDE1, GPR132, ATXN2L, BAMBI, SLFN12L, ZNF395, ZSCAN9, B3GNT2, GABARAP, TMEM41B, OTUD5, ZNF398

Column: pcbi.1010761.s009.xlsx-Epi_GEMs-V3563
Genes (44): RFX3, TMCC3, EML3, WBP1, ST3GAL5, EMILIN2, IRF5, PARP6, ADARB1, STX16, SRCAP, CPEB2, KLF12, ZNF764, USP35, TACSTD2, SPOP, MAP3K11, CEP192, TRIB3, RAB3D, CYP3A5, VPS33B, STK24, TMT1A, DGCR8, CRCP, JAK2, UMAD1, ZFAT, ARHGAP25, SFSWAP, IGFL2, NDRG1, SEC23IP, ARSA, PLEKHF2, GSTA1, RASSF2, ZC3H4, SYNM, CBLB, CEP85L, NCOA3

Column: pcbi.1010761.s009.xlsx-Epi_GEMs-V3564
Genes (47): HEATR1, PIGN, PBXIP1, PPP1R14B, KPNA2, BRD10, MAP3K7, NSUN3, TMCC1, ZNF461, SPOP, RIPK2, ADAMTS2, GNL3L, FRMD4B, PPP2R5A, ZRSR2, TUBB4B, SLC38A10, PHC3, TMEM161B, CEP128, IRGQ, CCDC32, CCDC9, ZNF37A, S100P, PBX3, KDM6B, MAP4K2, IL1RN, IL11RA, RASA4, SNX27, CEACAM21, CYP4V2, CCL28, ZNF83, CEP162, NCOA1, DISC1, RFNG, PHTF2, SEC31B, ACOT4, UBASH3A, ZNF141

Column: pcbi.1010761.s009.xlsx-Epi_GEMs-V3565
Genes (45): KMT5B, CCDC18, GADD45B, PAQR6, NINL, HOXB3, PHKG2, CMTR2, GEM, FHIP1B, ULK3, RFESD, PRSS23, ADAT2, MIGA1, STAT4, AHCYL2, COL7A1, GLUL, H1-3, ARHGAP18, ANKZF1, PLEKHG3, CLEC7A, NCF1, CTSL, ITGAM, RBM27, NRAS, ZFC3H1, NRP2, USP47, UIMC1, SF3B3, MLXIP, C11orf21, GABRP, LRRC8B, PHLDA1, ADARB1, DYNLL2, ATP10D, LAYN, MME, KLF16

Column: pcbi.1010761.s009.xlsx-Epi_GEMs-V3566
Genes (43): KDM1B, SPIB, XPO1, PEX39, USP24, BCAS4, CSGALNACT1, AGAP9, STMN3, GSTM3, SMURF2, PHTF2, RPS27, SGSM2, ZNF721, BPIFB1, LRRC26, ZNF816, CASP2, OBI1, FAM169A, MARF1, RGS16, C1S, NPC1, TYK2, ZNF792, SMARCD3, OSM, BCKDHA, TMCO6, FBXW7, KIAA2013, DENND6B, NPLOC4, PUM1, SUPT6H, POLD4, SCAF4, SNCG, PLAC8, TACC3, ZBTB2

Column: pcbi.1010761.s009.xlsx-Epi_GEMs-V3567
Genes (44): TMEM156, FOS, TLR8, HIF1AN, FNDC3A, SF3B3, DENND10, UBE4B, RGS9, MMRN2, SCX, TSPAN13, USP21, MGRN1, SELE, CDK6, RBM10, TMT1A, RASSF7, MPHOSPH9, RRN3, CSF1, CCNYL1, SPIN4, FAM43A, SEPSECS, CEP170, RNF14, HERC4, TENT2, CD36, TCEANC, ZCCHC2, ANKS1B, ZNF304, MAP4K2, CTC1, CERK, JAG2, TUBGCP4, PHLDA1, IL11, ERCC5, ITGA5

Column: pcbi.1010761.s009.xlsx-Epi_GEMs-V3568
Genes (43): S100A6, OPN3, PPFIA1, ZNF304, JOSD1, MGST2, ZNF263, PCNX2, PIK3CA, AKR1B10, ITGB6, SLC12A6, TBCCD1, ITGA4, NKG7, ADNP2, LYPLAL1, USE1, GTPBP1, MICAL1, PROX1, NINL, HNMT, ECD, SH2D1B, CHORDC1, PF4, ZNF562, CYB5R5, NBPF3, LEF1, POLR2M, SIK3, PHKB, WDSUB1, NBPF20, MIDN, UPP1, RAP1GDS1, UBE2S, ZFYVE27, SECTM1, PTPRS

Column: pcbi.1010761.s009.xlsx-Epi_GEMs-V3569
Genes (43): C6orf136, CCDC88A, RBKS, IRAK2, SMC1A, IPO8, FCGBP, CCNB1, SWAP70, SLC25A24, ARHGAP24, SETD1A, DENND5A, PTCH2, SYNJ2BP, ALG12, EPB41, WDR44, CYP24A1, POLR3E, ZDHHC2, SERPINE1, PPM1D, ASCL2, MDM4, ANGPTL4, SLC33A1, VCPKMT, ASAP1, CREB3L2, HEXD, UBOX5, RHOT1, ZNF8, RNF169, ADRB2, GK5, TSPOAP1, IGF1, TOR4A, CYGB, SRBD1, ATP11A

Column: pcbi.1010761.s009.xlsx-Epi_GEMs-V3570
Genes (44): TUBGCP6, CREB3L2, CYSRT1, MICAL2, RGS18, STAT4, ZNF688, CSNK1G3, FAM110D, KIF13A, TMEM267, CTDSPL2, JAZF1, SLFN13, PTBP2, ELN, HCFC1, IL1A, WDR73, ARL8A, SFXN3, TMPRSS2, PPP1R35, INAFM2, RBM45, TCEANC2, GZMM, ZNF254, KHDC4, ACSF3, ABHD13, TACC3, KPNA6, CD86, AP4B1, ALDH5A1, USP22, TC2N, CCL2, D2HGDH, OXR1, STARD3, SDS, MSC

Column: pcbi.1010761.s009.xlsx-Epi_GEMs-V3571
Genes (39): ZNF280C, PIGA, GMEB2, ADM, CMTM4, ASXL1, CPD, TMEM120A, SYNPO2, FNIP2, RNFT1, STXBP2, BACH2, TNFRSF25, CAPN10, SPNS3, TNNI2, MAL, CMTM8, ITPRID2, SIMC1, TGFBR3, NPIPA1, FHIP2B, ULK1, CCDC141, STARD4, EDEM1, SLC25A24, EXOC3, NISCH, RAB33B, YTHDC2, CCL28, SNCG, PTCH1, JDP2, TRAK2, LCORL

Column: pcbi.1010761.s009.xlsx-Epi_GEMs-V3572
Genes (39): SOCS5, PILRB, CBR4, CEBPB, WNT10A, SPON1, EGR3, TFEC, WDR37, ZNF395, ASB7, FLVCR2, TRMT10C, ZC3H12A, SYNE2, ZNF77, NUP43, KIF2A, MAGT1, SEC23IP, IFIT2, KLRK1, POLR2M, ATP6V0A1, LYSMD3, MANBA, STAT5B, BROX, ZNF182, SLC51A, LTO1, ZNF320, U2AF1, WDR7, AP1S2, SLC7A6, COX7A1, ZNF646, ZNF516

Column: pcbi.1010761.s009.xlsx-Epi_GEMs-V3573
Genes (43): SEC24D, ZNF582, VPS26B, WHRN, MPP1, F8, KRT6C, SNX9, SLC10A7, MAP1B, USP12, LILRA5, NAA30, IQCB1, ARB2A, STIM2, LIPA, CCDC170, RETREG1, LAMP3, ULK1, SPIN2B, APOBEC3A, ZFHX3, ABCA5, PPP1R35, BCL2, CCL8, TAF1, KIAA0586, MICAL1, TMEM167B, ZNF500, FHL1, EDRF1, CLDN5, CR2, TMCO6, ZNF561, NCOA4, INTS15, NOL4L, KLHL21

Column: pcbi.1010761.s009.xlsx-Epi_GEMs-V3574
Genes (46): RNF38, HIRA, RELT, ZNF384, MID1IP1, RAMP2, GAPVD1, PSMA6, NUMA1, ZNF585B, STK26, TGFBR3L, MTMR11, AGPAT3, POU2F1, MAST4, TMEM116, FRAT1, PDE7B, FBXO34, CYP1B1, ZNF319, IQSEC1, LCORL, PBX2, TCEAL9, RFX1, AGR3, RAD1, SLF1, CEP126, ERGIC1, TMED8, NEDD1, AKT3, ZNHIT6, NNT, SLC45A3, CCN1, MEST, ARHGEF40, PLEKHG3, RASA4, ANXA3, TRMT13, ARL17B

Column: pcbi.1010761.s009.xlsx-Epi_GEMs-V3575
Genes (45): NSMAF, HENMT1, ORC2, PLAAT2, TRAF6, UGDH, SFRP2, PRMT9, MBD3, PIK3CA, FCN1, PALMD, SETBP1, MIOS, TMEM229B, PCYT2, DHX58, FEM1B, TMEM60, BCLAF3, UGGT1, C5orf63, HERC1, ITGAE, PUS10, ARRDC3, E2F3, TCEAL9, GNA15, H2AC20, POLD4, ZNF350, CENPM, HSF4, ZNF318, KDM2B, LATS1, BLTP3A, GPNMB, LHFPL6, EID2B, UBXN2A, CYP1B1, TXNDC16, DEGS2

Column: pcbi.1010761.s009.xlsx-Epi_GEMs-V3576
Genes (43): DIPK2A, CDC20, KIAA1958, THSD1, ARID1B, SLC2A11, PCLAF, TUG1, DRC8, MSLN, SPRTN, CUTC, SOX18, PLAGL1, GAB2, ZNF324, ZBTB34, FOXP4, POGLUT1, EGLN1, OASL, RHOB, FOLR3, CCND2, FANK1, ZNF182, DRC12, RAB1B, RECQL, COL18A1, NPLOC4, CYB5D1, KLHL25, FANCB, ADAT2, MYO6, ZNF567, GPR15LG, SLFN13, RLF, H2AC25, SLFN12L, SLC71A2

Column: pcbi.1010761.s009.xlsx-Epi_GEMs-V3577
Genes (44): RANBP9, BRD3, NLK, ZNF264, TTBK2, SATB1, RCHY1, PDLIM5, NKD2, DNMT3A, PDE7A, BBC3, TARS3, IRAK4, MEST, ZNF527, SPON1, GALK2, AKTIP, BNIP3, ZNF554, LYZ, EPHA2, LTB4R, TACC3, ZNF766, KRI1, TCHP, PLEKHM1, AP3M1, ABCA7, MRPL10, PLXNA3, AKAP17A, FLT4, DGKE, STX17, PLTP, MMAA, TCFL5, MED15, CCNB1, TXNDC16, ERCC6

Column: pcbi.1010761.s009.xlsx-Epi_GEMs-V3578
Genes (44): TADA2B, RIN3, COX18, TRUB1, ACRBP, TCTN3, RAI14, PARD6A, BCDIN3D, LRRC17, ENGASE, ZBED6, UMAD1, LCN2, CAPG, MTREX, PLAUR, AKR1C1, ZNF879, HIP1, C3orf38, NKD2, YTHDF3, DDI2, VPS39, DHX34, SOCS3, ZNF517, KLHL27, TGM1, DOCK9, PAXBP1, PPP1R35, TUG1, RHOBTB3, MYH11, AGL, TMEM255B, HNRNPLL, CEP126, S100A14, NAP1L3, CYB5R1, GPAT3

Column: pcbi.1010761.s009.xlsx-Epi_GEMs-V3579
Genes (46): TGFB3, ZNF275, DRAM1, MAP3K14, RFTN1, FBXO11, CD79B, CKS2, KCNMA1, MAFF, MBTPS1, MICAL1, ZNF225, ZBTB11, MAP1B, LMNB1, MARF1, FCRL3, NHLRC4, PPIL2, ISG15, SLC35E1, TOX2, RPS6KB1, ADGRF1, ZNF142, SETD5, ZNF800, CXCL9, MPPE1, MINDY2, SLC7A6OS, PRCP, IST1, WBP2NL, TTPAL, DSC3, TYK2, RARRES2, MEF2A, SLC38A12, ARMC2, CREBBP, ZNF703, APOBEC3C, ACADSB

Column: pcbi.1010761.s009.xlsx-Epi_GEMs-V3580
Genes (46): ZNF134, CLSTN1, NBPF14, CNOT11, C5orf63, HEATR1, GPRC5A, SLC30A7, FBLN5, IL32, SERPINF1, WDR26, MAP3K12, DUSP22, FOXO1, ACSL1, PEX26, GMEB2, MNMIP1, SFI1, ELK3, ZNF611, ZNF18, PGGHG, GALNT7, CASC3, CUL4A, ZFYVE27, PAK1, AVL9, SHTN1, ORAI2, N4BP1, RHOT1, NADK, MRPL53, GZF1, PIK3C3, FUOM, FSAF1, DYNC2I1, TPM2, TRIM41, LTBP4, FUCA1, JADE2

Column: pcbi.1010761.s009.xlsx-Epi_GEMs-V3581
Genes (42): HAS1, DCP2, RHOJ, RECK, GNA13, AK9, XAB2, S100A7, FKBP4, CWC22, MAD2L1, TAF13, RAB21, AKAP10, CWF19L2, BAG3, AMIGO2, NCOA7, SEC16A, AXIN1, CLASRP, EZH1, CD79B, MCOLN2, IKBKB, EMCN, AMT, NXPH4, SERF1A, MYD88, PABPC3, H1-4, NECAP1, SPATA6, VPS11, NOTCH4, MSI2, CAPG, RUBCN, SH3BGRL2, ICA1, RASGRP1

Column: pcbi.1010761.s009.xlsx-Epi_GEMs-V3582
Genes (44): PLK1, DUSP22, HMGCS1, TRMT2B, KYAT1, MTRFR, CYB5D1, PREX1, CLDND2, EDN2, SERINC5, ABR, SLF1, R3HDM2, LAMA3, FRMD4A, PHKB, SIRPA, REL, CEP290, HAUS3, UACA, NUP153, INAFM1, CENPM, CHMP7, PSPC1, PDE6B, PEX1, ZBTB10, GDAP2, MAST4, CCNB1, PANK2, GSE1, ANAPC1, RENBP, ADAMTS4, JAZF1, GPRASP1, AGL, U2AF1, ZNF28, BTN3A1

Column: pcbi.1010761.s009.xlsx-Epi_GEMs-V3583
Genes (45): APOBEC3H, H1-4, TSPOAP1, EMP2, ARNT, GASK1B, HILPDA, TRAPPC14, LEF1, EPS15L1, GPX2, ALG12, PDE6G, TMEM120B, ZDHHC17, RAB3GAP1, ZNF74, CAMK2D, FKBP4, HINFP, ZNF432, FAM184A, COL5A3, PDLIM3, FAM193B, SAMD9, LRRC69, STAB1, DDHD2, MMP19, SNAI1, PYROXD2, HSPBAP1, IGSF8, TNIK, IRGQ, USP6, ZNF2, ZNF740, PDLIM1, BACH1, CCDC9, USP12, VAMP4, PKN2

Column: pcbi.1010761.s009.xlsx-Epi_GEMs-V3584
Genes (41): VPS33B, CLEC16A, POGLUT1, USP9X, FRMD8, KIF20B, PURB, RHOT1, ZNF383, CYTL1, KLRK1, UGDH, GBP3, ALS2, SLC30A1, ZNF597, NOP9, RDH11, PPM1A, PANK4, CXCL8, ATXN1, RPP21, STK38L, IP6K1, ZXDA, ORC4, TULP4, CENATAC, ZNF217, IFT38, MPP7, ATP2A3, TMEM33, PRRT3, ATG7, KIAA0232, RCN3, GAN, RCSD1, COL1A1

Column: pcbi.1010761.s009.xlsx-Epi_GEMs-V3585
Genes (48): CDH23, MYH11, GIGYF1, PHKB, C9orf72, C1S, ZNF646, TTYH3, ZBTB4, IGHMBP2, TBC1D9, SEMA4F, CYB5R1, RASSF3, NOTCH3, DDX51, GLE1, USP4, ATP6V1E2, FST, LRBA, LIPE, ARHGEF26, DDX19A, TLR2, HMGCR, PRR14, IL1R2, PAQR8, KLRG1, NCOA6, CDK10, EGLN1, CTBP2, LIX1L, IFNG, GRIPAP1, ATXN3, PTTG1, TRIM59, FBRS, C3orf38, STX17, FAM111A, DSE, KLHL24, ZCCHC10, ACCS

Column: pcbi.1010761.s009.xlsx-Epi_GEMs-V3586
Genes (47): PI4KB, CWF19L2, JAZF1, RAB8B, WWP2, AOAH, UBN2, DNAJC27, INTS4, IQCN, TUBB2A, COL17A1, MSH3, FAS, SLC25A40, RAF1, SLC45A3, DUOX1, CAV1, DIABLO, UCN, FGD3, ME2, IPMK, RABEP2, NAB1, SHISA2, ZBTB18, MAGEH1, STATH, TBL1X, P4HA1, MLLT10, BEND7, THBS1, DHX37, ACTN1, XPC, FAR2, SMG6, MAP3K3, LIN37, OBI1, SKIC2, DOCK5, SEMA7A, STK32C

Column: pcbi.1010761.s009.xlsx-Epi_GEMs-V3587
Genes (45): IFRD1, PRSS22, UBE2V1, RALGAPA1, MCPH1, MT1G, TFEB, ARRDC2, SHISA2, PDE6B, FICD, MR1, ZNF770, POLR2J2, ZNF397, TRIB3, SDC4, IVNS1ABP, MX2, THAP7, SPRTN, HTT, ARHGAP27, KIAA0319L, F8A3, LIPT2, OXR1, TMUB2, CDS2, CAPG, CENPV, PNPLA8, DNAJA4, BRAF, AGO1, SWT1, YJU2B, RAB3GAP1, ZNF41, AHI1, PRELP, MPZL2, PARD6A, YBEY, CPNE8

Column: pcbi.1010761.s009.xlsx-Epi_GEMs-V3588
Genes (43): TBC1D5, CCL3L3, IFIT5, LIMS2, SMAGP, MTMR3, HSPA1B, DUSP16, EBLN2, IGHMBP2, CDC42EP3, ZFAT, FOSB, IFIT1, TAF1C, LRRC32, HIP1, CFAP20, CLMB, EAF1, NDRG1, AKAP12, ATXN7L2, TNFSF4, DNAAF1, GRK5, SDR42E2, TECPR1, TBX1, NNT, NOTCH4, C1R, DPP8, TMEM244, PARP12, PRKAA1, CHMP6, ANKZF1, SLC35E3, MCPH1, UBASH3B, SIT1, PLCB2

Column: pcbi.1010761.s009.xlsx-Epi_GEMs-V3589
Genes (42): RC3H1, B3GALT4, RNF19B, BATF, ARMH3, GZMB, XPO4, SERAC1, DYSF, ZNF776, RIPK3, GNPAT, NEU3, PKN2, MRE11, ZDHHC1, LGALS8, SRCAP, SNRNP48, SCAMP1, S100A16, CUL3, ZFP90, UBA1, NSF, SPHK1, RASSF6, TMEM200A, CYP24A1, TMEM120A, JUP, TMPRSS6, GPR183, HINFP, VAV3, KPNA2, AKAP10, HACD4, LRRC28, KMT2C, ZNF550, WRN

Column: pcbi.1010761.s009.xlsx-Epi_GEMs-V3590
Genes (47): PRKRIP1, GTPBP2, PNPLA8, CKAP2, DOK3, CLMN, TMF1, SLC2A11, FBXO32, DIPK2A, SERPINE1, PPP1R21, SMIM8, TDRD7, SPRR2E, ITPK1, KSR1, CEP57, ERMP1, UBE2W, CHML, SNRK, UBE2G2, LPCAT4, ZNF586, PFKFB3, ICE2, BLM, C19orf38, ACAA2, NR2F2, LIF, REM2, ZBTB49, H3-5, RBM45, INAFM2, ASB7, PDLIM1, TENT2, HSF4, DYRK1B, ITPKB, EAF2, METTL17, DUSP10, SOX18

Column: pcbi.1010761.s009.xlsx-Epi_GEMs-V3591
Genes (45): ZNF502, MID1IP1, SEC31B, NGLY1, FBXO44, UBE4B, IL17RA, LTN1, ZNF586, NHSL2, PRKACB, ZNF329, FNIP2, ARHGAP18, ZNF780B, ZNF124, SSTR3, NR4A2, KREMEN2, SRRT, VAV3, ZNF862, PAPPA, PHC3, LIMA1, KMT5B, PODXL, TAPT1, ATXN7L1, FMO4, USP18, TUT7, HEATR3, CDADC1, APOLD1, ZNF236, SMARCD3, TMEM229B, FABP4, AZGP1, TMEM209, IVNS1ABP, GALNT10, TLR1, TUBGCP5

Column: pcbi.1010761.s009.xlsx-Epi_GEMs-V3592
Genes (45): TNNC1, TM7SF2, CARF, CPT1A, DNAJC10, GPNMB, CDKN2AIP, GDF10, PPP6R1, POLR2J2, HGSNAT, TTLL3, STRADA, SYT15, NRAS, GNA15, CNOT9, MDM2, MTMR1, IL17RA, EPHA4, S1PR5, PRR14L, UBE4B, H1-3, GMCL1, STRBP, TCEANC, SETX, FCGR2A, TTC32, SLC25A38, RPAP2, ITGA6, TIMP2, ZNF276, GPATCH1, DNAJC16, KIAA1143, PGBD4, PALMD, RRAGD, HNRNPUL2, ZNF644, ORC2

Column: pcbi.1010761.s009.xlsx-Epi_GEMs-V3593
Genes (45): ZNF808, LOXL1, SAMD10, TRIM73, MAP3K14, ZBTB22, GMIP, CASC3, SMIM1, NPRL2, CCDC91, SYT15, ATF3, FAM76B, TCFL5, KDM6B, APOBEC3C, LGALS1, ZNF765, ABHD5, NAALADL1, MKNK2, ASPHD2, IFFO1, CALHM2, ZNF134, FZD10, PBX4, STAT5B, CCDC186, CLCA4, GASK1B, CRIM1, KIAA0040, PPP6R2, TFPI, TRAF3, GNLY, FRMD8, PELI2, HIPK2, BCO2, ZNF628, COL8A1, MCM9

Column: pcbi.1010761.s009.xlsx-Epi_GEMs-V3594
Genes (47): SF3A2, ZNF276, SOCS7, S100A8, TOB1, ANKAR, EDEM1, MYC, ANKRD36C, MINDY1, PHF6, NBEAL2, AKR1B10, WDR6, NFAT5, SQLE, ENDOV, TBP, KANSL1, VNN1, MED13L, THAP6, IL18R1, PALMD, USP18, WNT5A, TMEM120A, HYCC1, ACADSB, LMBR1L, ZC3H4, CGRRF1, DRAM1, HCAR3, BBC3, ACOT4, PTPRJ, SULT1A3, CRYAB, ZSWIM4, C5orf63, DEPDC5, CRISPLD2, ASTE1, ZNF792, RABL2A, TMEM191C

Column: pcbi.1010761.s009.xlsx-Epi_GEMs-V3595
Genes (44): KMT5B, ZNF251, ACCS, ADGRL4, GARIN2, N4BP3, AP1G1, ACSS1, PPP1R14B, TFDP2, NFATC2, PCOLCE, H2AZ1, NR3C1, ZNF234, ANKZF1, LCOR, SYNE3, MID1IP1, TSC22D1, IER5, PLAGL2, PCSK1N, ATP11A, PIK3CB, ZNF561, MCM5, CD33, PTPN12, ABHD10, TSPAN4, ARHGAP27, ATXN3, UGCG, POLG, POU5F2, PGM2L1, CORO1C, THAP5, CCDC159, MCM3, ADCY4, XPC, CCR10

Column: pcbi.1010761.s009.xlsx-Epi_GEMs-V3596
Genes (42): PRSS27, CPNE8, TOP2A, SAMD10, POC5, SLC25A26, CREBZF, CYB5R5, PAK1, CCDC102B, INSIG1, C2orf76, SBF2, CLASRP, GM2A, PCNX1, FLVCR1, HIC2, SUPT20H, IGF1, ASCC3, PHF8, MMAA, ANXA3, INSL3, CA5B, LPAR2, PLAGL1, SERPINB5, MED26, GOLM2, TAF1A, STARD4, BTAF1, SERAC1, ZNF652, PPP1R3E, TRPS1, RFNG, KANK3, RNF19B, DHX40

Column: pcbi.1010761.s009.xlsx-Epi_GEMs-V3597
Genes (39): BTN3A1, ESF1, ZNF514, PIBF1, TOPORS, SMARCC2, DTNBP1, ZNF26, KREMEN2, RORA, TRIM41, CDKAL1, SMPDL3A, SUPT3H, FURIN, PTPRJ, DNAAF2, TAGAP, CAPRIN2, EED, PRRT3, EME2, C3orf38, GPD2, PTPRN2, PCBP3, PKN2, CASS4, SORBS2, AKAP11, CENPT, TSPYL4, UTY, PLK1, TPRG1, TNC, SNX29, GPATCH2L, EPCAM

Column: pcbi.1010761.s009.xlsx-Epi_GEMs-V3598
Genes (43): NDE1, CWC22, FBXO41, OLFML3, MAGT1, ANKRA2, NISCH, AEBP2, ZNF275, GSK3B, PANK3, PER1, MPV17L, PRKAG2, AASDH, UBR5, SERTAD2, POLI, LRRC8C, TMEM260, PRMT2IP, RRM2, EMP1, GSAP, MID1IP1, ZNF562, SLC17A5, DHRS1, SERAC1, MTMR11, RNF14, NCALD, CHFR, ORC2, TRAPPC9, S100B, SLC25A38, SLC2A6, BHLHE40, SGF29, SYT15, RPGR, CRYZL1

Column: pcbi.1010761.s009.xlsx-Epi_GEMs-V3599
Genes (43): LDLRAP1, KLK11, DENND11, BCL2, CCDC7, ADTRP, PASK, TET3, SYT15, CHML, SYNE1, TACC3, PTCH2, UBE2C, RPTOR, CEP290, LARP4B, SSBP3, SLF1, KLK1, KDM3A, VPS9D1, BCL11A, PHKB, IGSF8, HIF1AN, CLDN14, CBFA2T2, KAT7, CFP, OLFML2A, RBM41, POLL, SQLE, KDM2A, RBP5, KDM4B, PPFIBP1, MMP2, PTPRG, VPS13C, PLEKHG2, PPP1R3E

Column: pcbi.1010761.s009.xlsx-Epi_GEMs-V3600
Genes (44): ZNF333, ZNF778, RBSN, CWF19L2, ZNF37A, COL1A1, GPANK1, ARL14EP, KRABD5, GASK1B, H4C5, RAB9A, ENPEP, PLEKHG2, LMNA, UFL1, SPRR1B, NREP, CDKN1A, HSPH1, LRP1, WDR37, PGPEP1, PTAFR, RRN3, DCAKD, LIMK1, CFH, ZNF500, ITGB6, RASSF7, ARSA, SUPV3L1, ZNF700, RPA4, ZNF561, ATP1A3, SGSM3, SPATA2L, IL12RB2, SMAD3, PIK3R3, TBC1D4, CD34

Column: pcbi.1010761.s009.xlsx-Epi_GEMs-V3601
Genes (42): CEP85L, CDADC1, TRMT2B, PPP1R3D, SGK1, ST6GALNAC6, ARHGAP12, INO80D, MLH3, LMNB1, DDHD1, ZBTB20, TUBD1, PLPP1, CHD8, IL1B, SLC31A2, BLNK, TFEB, CEP192, ZNF684, RSKR, RPS6KA5, LDLR, ZSCAN12, NRGN, FCSK, ARSB, SH3BP2, TNFRSF12A, TBC1D25, POLI, SLC9A9, SLC16A7, GK5, CNFN, GZMB, MTMR3, VAMP4, CGAS, CRTC2, ZNF134

Column: pcbi.1010761.s009.xlsx-Epi_GEMs-V3602
Genes (44): TK2, RBKS, CD7, SIN3A, GALC, MINDY2, GPNMB, TCEANC2, MACC1, KIF2A, TMEM244, GOLGA4, ABHD14A, ARHGEF9, H4C5, ARL8B, FICD, PROCA1, TTC38, ANKS3, SUPT6H, NUPR1, AFAP1L2, SOCS5, ZBTB39, ZNF561, HK3, KBTBD7, SNAPC4, RFWD3, VPS13C, ZNF467, IDNK, CDH13, MTMR1, ZNF33A, VPS52, ETFDH, ZNF317, PLB1, RAB11FIP2, JDP2, CTDSPL2, LYL1

Column: pcbi.1010761.s009.xlsx-Epi_GEMs-V3603
Genes (46): UFL1, SMG7, FGF4, C12orf42, COL13A1, IL12RB1, CXCL14, RENBP, KLF2, ZNF230, ASS1, IFRD1, POLM, LYPLAL1, TNKS, CNKSR3, PIP, TMEM267, FOSL2, CYRIA, TMEM158, ZNF124, ADAP1, RSAD1, NEO1, SAMD9L, SPAST, CASC3, C2orf76, FBN2, USP33, ARHGAP11B, TMEM170A, SLC45A3, TFCP2, AREG, FZD3, E2F3, IKZF4, BAZ2B, UBLCP1, KCTD2, PPP1R3B, SOCS5, ACTA1, NFATC1

Column: pcbi.1010761.s009.xlsx-Epi_GEMs-V3604
Genes (44): ATXN7, ARHGEF26, ATF5, YJEFN3, CREB1, COLGALT2, RNF43, PCID2, CFAP20, HAUS3, TET3, PDGFA, XYLT1, STEAP4, TMF1, TPCN2, CLEC2D, SPHK2, SLX1A, TTL, CMC1, CD68, KSR1, STXBP5, YOD1, COL6A2, ACAP3, ZNF587B, BRSK1, TTPAL, MICAL3, IGF2, C5AR1, FOXK1, ICE2, GABBR1, ZNF585A, PTPN9, LGALS3BP, C2CD5, KMT2D, SENP3, CES2, CEP170

Column: pcbi.1010761.s009.xlsx-Epi_GEMs-V3605
Genes (43): MTG1, ZNF37A, AKT3, ELMOD3, UBASH3B, TMEM168, RBP5, KLF11, LYSMD3, TC2N, ZNF383, LMO2, WNT5A, FGF7, ST8SIA1, ZBTB4, ZNF790, GTF2IRD2, WDR59, ZNF793, SUGP2, DMGDH, GTF2H2C, BNIP3L, SHC1, TSPYL2, GFOD1, QTGAL, TTC13, DRC8, YBEY, KLF16, CXADR, SERINC5, GKAP1, MT1M, TPP2, IFIT5, CHD8, ZNF141, RASGRP1, UAP1, EIF5AL1

Column: pcbi.1010761.s009.xlsx-Epi_GEMs-V3606
Genes (38): UBQLN2, PLOD2, MFAP5, SMARCA2, NBL1, CD69, MAST4, CD40LG, AVL9, MFSD11, AP3M1, IDNK, NAA16, VCPKMT, AKAP8, LRRC37B, HELQ, MED17, TMEM164, MR1, LAX1, MCAM, SFRP4, MADD, BTBD9, GZMB, VPS13A, SLC20A1, EIF4E3, LPCAT1, WDSUB1, VPS33B, CLCN5, ANKRD17, PEX39, LMCD1, RALGAPA2, SYCE1L

Column: pcbi.1010761.s009.xlsx-Epi_GEMs-V3607
Genes (45): TSHZ1, TMEM106A, ANKS1B, EFR3A, RAB27A, ZNF181, SUZ12, TGFA, ATP6V0A2, TNFRSF10D, ZNF25, NREP, HOOK3, ST3GAL2, JUN, ZNF92, MTUS1, RETREG1, SEMA4A, CHFR, EFNA5, SLC31A2, AFF1, KCTD21, SFT2D2, MAST4, SAT1, BST1, BORCS6, VPS52, CCSAP, PRMT2IP, CWF19L1, DHX37, LILRA2, MYSM1, PERP, TAF3, GNA13, TSC2, AP1M1, H2BC5, ZDHHC21, RBM12B, BNIP3L

Column: pcbi.1010761.s009.xlsx-Epi_GEMs-V3608
Genes (42): NOD2, VWF, MTM1, PTTG1, TSHZ2, ZNF615, IKBKE, NR2C1, MAP3K8, ALDH3B1, PHF2, POMT1, LGALS1, CDK5R1, MGLL, GPANK1, CNKSR3, SCGB3A1, RETREG3, SDR42E2, TVP23C, TCTA, PTPRS, KRT8, DMKN, DMTF1, IDNK, SYK, MTA2, HOPX, LIX1L, TUBB, POU2F1, C6orf136, PRSS22, IL17RA, RANGRF, RAF1, ATXN1L, C1orf54, REV3L, TMEM45A

Column: pcbi.1010761.s009.xlsx-Epi_GEMs-V3609
Genes (45): CYRIA, KPNA6, KDM2B, NCOA3, COA6, NAIP, TOR1AIP1, AQP1, ARL17A, PRKCD, CNBD2, PELI1, PALMD, PIDD1, DHX38, VSIG1, SDC1, RBM26, FHIP2A, FSCN1, PYGL, ZNF395, RBM34, MEPCE, RAB3D, NUP98, SPATA13, ATP8B4, LPIN2, RREB1, SUSD6, IGFBP2, AZGP1, PI4KA, CCNY, AREG, UGCG, POFUT2, CTSK, PLXDC1, ACVRL1, DMGDH, POU2F2, TXN, KRT1

Column: pcbi.1010761.s009.xlsx-Epi_GEMs-V3610
Genes (48): POFUT4, RIF1, UGGT1, RIC8B, CPNE7, JAG1, RPS6KA5, ALG11, GCSAM, B3GNT2, GATAD2B, YOD1, TESC, TLE3, SMG6, SP2, BNC2, SSX2IP, PHKG1, INSIG1, ZNF678, NAAA, ARRDC4, MMEL1, ARL4A, CAAP1, COQ10A, ZNF567, ZBTB18, ANKRD17, NDOR1, SMAGP, STK26, CXCL3, SEC31B, ZNF33A, ZDHHC20, ZNF544, CAPN15, KMT5B, CHIT1, ID1, RANGRF, PAGE2, PRKCE, FEM1B, UGDH, ZNF487

Column: pcbi.1010761.s009.xlsx-Epi_GEMs-V3611
Genes (40): PYGL, SYP, RAB12, KLHL18, ZNF680, FCGR2A, KSR1, STXBP4, INTS4, TFE3, SUSD6, CBX7, ATP8B2, PHF21A, CREBZF, BLM, MSMB, AP2B1, FBRSL1, LTN1, AKAP7, BAG5, TENT5A, GPD2, SFRP2, LTBP4, PAPOLG, ST8SIA1, DENND6A, ELN, ZNF236, HEY1, ITGA6, FANCA, SDC2, APOLD1, GMPR, ASB7, IPO8, CYP1B1

Column: pcbi.1010761.s009.xlsx-Epi_GEMs-V3612
Genes (40): NKAPD1, PAPPA, CORO7, CDK5RAP1, C1GALT1, TIMP3, MFSD11, PITPNM1, GDPGP1, ACAP3, ABHD18, ABCC10, KIAA0040, INKA2, GCHFR, ITPR2, TSPAN5, KIF1B, IVL, TAOK1, PYHIN1, SETDB1, ZFYVE16, SLCO3A1, RNF214, USF1, ZNF703, SGSM3, ZNF2, ZNF678, DPT, NUMA1, RUBCN, GNB5, FRMD8, AP4E1, RBM33, KLHL9, BGN, ZNF780A

Column: pcbi.1010761.s009.xlsx-Epi_GEMs-V3613
Genes (45): CD7, YTHDF3, ACOT4, PHF6, SNTB2, PIM2, ZNF333, ZNF124, IGSF22, CDC42EP3, C6orf132, MT1F, PDE4A, TCTN3, SGSH, GNB5, CSNK2A2, IKZF5, PRCD, FBXO31, MAP3K1, TMOD2, SLC27A3, TRIM5, NUDCD3, DHX8, IFIT5, ULK2, BTN2A1, SHTN1, TRIM23, MNT, NRAS, GRAMD4, EIF4E3, HSPB8, ADAP1, NFAM1, INAFM2, CCAR2, ANKRD13A, GALNT11, FZD10, ZNF432, ORC2
